Paper: PMC12219623
Gene lists read by software from the paper's tables and supplementary files (Rummagene). Names were converted to human gene symbols, whatever the organism studied; row order is not kept.

Column: 41467_2025_61402_MOESM4_ESM.xlsx-SI_8-Unnamed_1
Genes (8): NFATC1, ACP5, CSF1R, TNFSF11, TNFRSF11A, RUNX2, BGLAP, TNFRSF11B
